Paper: PMC7529455
Source: Rummagene, which extracts columns of genes from supplementary tables. Genes are given as human symbols even where the study used another organism, and not in the table's order.

Column: elife-58081-supp6.xlsx-Sheet1-IC8-gene_ID
Caption: The lists of overlapping genes are provided in **Supplementary file 6**  Comparison of Notch-responsive genes in SC2 cells, MB157 triple-negative breast cancer cells, REC1 mantle cell lymphoma cells, and DND41 T-cell acute lymphoblastic leukemia cells
Genes (254): ABTB3, ACTBL2, ADAMTS14, ADGRF4, ADGRG6, AFAP1L2, AKR1C1, AKR1C2, ANKLE1, ANKRD23, ANKRD33B, ARHGEF37, ARSI, ASB2, ATP6V1B1, AXIN2, B3GNT8, BAHCC1, BCL11A, BGN, BNC1, BTG2, C11orf91, C17orf107, C19orf33, C1orf74, CACNA1H, CASP14, CCDC63, CCL20, CCL22, CCN1, CCNA1, CD177, CD70, CD86, CEBPB, CELSR2, CHRNA7, CLDN18, CNGA1, COL1A1, COL5A3, COXFA4L2, CPA4, CPEB2, CRYBG2, CRYM, CSF1, CSF2, CSF3, CXCL1, CXCL2, CXCL8, CXorf58, DGAT2, DGCR6, DNASE1L3, DOC2A, DRC12, DZIP1L, EFHD1, EFNA1, EGLN3, EGR3, ERG, EVA1A, FABP4, FAT2, FGF1, FGF18, FHIT, FILIP1L, FLT1, GADD45A, GFI1, GFPT2, GLP2R, GRHL3, H3-5, HES1, HES2, HES4, HES5, HEY2, HLA-DOB, HRCT1, HTR1D, ICAM1, ID3, IER3, IGFL1, IL12A, IL1B, IL36G, IL36RN, IL6, ILDR2, INHA, IQSEC3, IRAK2, IRF1, IRF6, ITGA5, IVL, KANK4, KCNMA1, KCP, KLHDC7B, KLHDC8B, KLHL29, KLK14, KLRG2, KRT1, KRT16, KRT3, KRT4, KRT6B, KRT75, KSR1, LAMA1, LAMA3, LBH, LHX5, LRRC4, MAF, MATN4, MEFV, MMP1, MMP10, MMP9, MN1, MTSS1, MUC16, MYEOV, MYO16, MYO7B, NCOA7, NECTIN4, NFATC2, NGF, NLRP10, NOCT, NOD2, NRARP, NXPH3, OLFM4, OSR1, OTOP2, PADI3, PAG1, PCDHB13, PCDHB9, PCDHGC5, PELI1, PGBD5, PGBDF, PGLYRP4, PI3, PKP1, PLA2G2A, PLA2G5, PLAT, PLAU, PLCB1, PLK2, PLSCR3, PNCK, PPEF1, PPFIA4, PRODH, PRR9, PRSS22, PTX3, RAB11FIP1, RASA4, RBP4, RDH5, REEP2, RGS16, RHCG, RHOV, RIN2, RIPK4, RNF152, RNF182, RNF223, RRAD, S100A7, S100A7A, SAA2, SERPINA1, SERPINA3, SERPINA5, SERPINB1, SERPINE1, SGK1, SHISAL1, SIX2, SLC22A1, SLC22A3, SLC28A2, SLC2A7, SLC46A3, SLC6A12, SLC6A7, SMAD3, SOX9, SPAAR, SPACA6, SPIB, SPMIP9, SPRR1A, SPRR4, STAT5A, SULT2B1, SYN1, SYT14, SYT5, TDO2, TEX14, TGM4, TGM5, TM4SF19, TMEM108, TMEM131L, TMEM171, TMPRSS5, TNF, TNFAIP2, TNFAIP3, TNFSF14, TNIP3, TNNI3, TNNT3, TPPP, TPPP3, TRABD2B, TRAF3IP3, TSC22D1, TSPAN2, TUFT1, USH1G, VILL, VMO1, VWA2, WFDC2, WNT10B, WNT5B, ZC3H12A, ZDHHC11B, ZEB2, ZMYND15, ZNF750

Column: elife-58081-supp6.xlsx-Sheet1-IC8-gene_symbol
Genes (256): ABTB3, ACTBL2, ADAMTS14, ADGRF4, ADGRG6, AFAP1L2, AKR1C1, AKR1C2, ANKLE1, ANKRD23, ANKRD33B, ARHGEF37, ARSI, ASB2, ATP6V1B1, AXIN2, B3GNT8, BAHCC1, BCL11A, BGN, BNC1, BTG2, C11orf91, C17orf107, C19orf33, C1orf74, CACNA1H, CASP14, CCDC63, CCL20, CCL22, CCN1, CCNA1, CD177, CD70, CD86, CEBPB, CELSR2, CHRNA7, CLDN18, CNGA1, COL1A1, COL5A3, COXFA4L2, CPA4, CPEB2, CRYBG2, CRYM, CSF1, CSF2, CSF3, CXCL1, CXCL2, CXCL8, CXorf58, DGAT2, DGCR6, DNASE1L3, DOC2A, DRC12, DZIP1L, EFHD1, EFNA1, EGLN3, EGR3, ERG, EVA1A, FABP4, FAT2, FGF1, FGF18, FHIT, FILIP1L, FLT1, GADD45A, GFI1, GFPT2, GLP2R, GRHL3, H3-5, HES1, HES2, HES4, HES5, HEY2, HLA-DOB, HRCT1, HTR1D, ICAM1, ID3, IER3, IGFL1, IL12A, IL1B, IL36G, IL36RN, IL6, ILDR2, INHA, IQSEC3, IRAK2, IRF1, IRF6, ITGA5, IVL, KANK4, KCNMA1, KCP, KLHDC7B, KLHDC8B, KLHL29, KLK14, KLRG2, KRT1, KRT16, KRT3, KRT4, KRT6B, KRT75, KSR1, LAMA1, LAMA3, LBH, LHX5, LRRC4, MAF, MATN4, MEFV, MMP1, MMP10, MMP9, MN1, MTSS1, MUC16, MYEOV, MYO16, MYO7B, NCOA7, NECTIN4, NFATC2, NGF, NLRP10, NOCT, NOD2, NPBWR1, NRARP, NXPH3, OLFM4, OSR1, OTOP2, PADI3, PAG1, PCDHB13, PCDHB9, PCDHGC5, PELI1, PGBD5, PGBDF, PGLYRP4, PI3, PKP1, PLA2G2A, PLA2G5, PLAT, PLAU, PLCB1, PLK2, PLSCR3, PNCK, PPEF1, PPFIA4, PRODH, PRR9, PRSS22, PTX3, RAB11FIP1, RASA4, RBP4, RDH5, REEP2, RGS16, RHCG, RHOV, RIN2, RIPK4, RNF152, RNF182, RNF223, RRAD, S100A7, S100A7A, SAA2, SERPINA1, SERPINA3, SERPINA5, SERPINB1, SERPINE1, SGK1, SHISAL1, SIX2, SLC22A1, SLC22A3, SLC28A2, SLC2A7, SLC46A3, SLC6A12, SLC6A7, SMAD3, SOX9, SPAAR, SPACA6, SPIB, SPMIP9, SPRR1A, SPRR4, STAT5A, SULT2B1, SYN1, SYT14, SYT5, TDO2, TEX14, TGM4, TGM5, TM4SF19, TMEM108, TMEM131L, TMEM171, TMPRSS5, TNF, TNFAIP2, TNFAIP3, TNFSF10, TNFSF14, TNIP3, TNNI3, TNNT3, TPPP, TPPP3, TRABD2B, TRAF3IP3, TSC22D1, TSPAN2, TUFT1, USH1G, VILL, VMO1, VWA2, WFDC2, WNT10B, WNT5B, ZC3H12A, ZDHHC11B, ZEB2, ZMYND15, ZNF750

Column: elife-58081-supp6.xlsx-Sheet1-MB157-gene_symbol
Genes (489): AATF, ABCF1, ABCG2, ACTN2, ADAM19, ADAMTS14, ADAMTS15, ADAMTS16, ADAMTS8, ADARB1, ADAT2, ADGRF4, AEBP1, AHNAK2, AJM1, AK1, AKAP19, ALKBH2, ALKBH8, ALOX12B, ANKRD1, ANKRD33B, ANP32B, APBA2, AQP1, ARC, ARHGAP22, ARK2C, ARL17A, ARL17B, ART5, ASPHD1, ATP5ME, AVEN, BATF3, BCL11B, BCL6B, BMS1, BNC1, BOP1, BTNL9, C19orf18, C1orf35, C3orf49, C3orf80, C9orf78, CABP1, CALCB, CALML4, CAMKV, CARD9, CARNMT1, CCBE1, CCDC102B, CCDC110, CCDC12, CCDC124, CCDC137, CCDC181, CCDC34, CCDC85B, CCDC86, CCDC88C, CCND1, CD19, CD33, CDH15, CDH18, CDHR1, CDKL1, CEP83, CERS1, CFAP210, CFAP45, CFAP53, CFAP69, CFDP1, CGREF1, CHCHD4, CHCHD6, CHD7, CLIP1, CMSS1, CNNM1, COL23A1, CPNE7, CR2, CSPP1, CTHRC1, CTSC, CXCL14, CYP1B1, CYP2A13, DAAM2, DBI, DBNDD2, DCHS2, DDRGK1, DDX10, DDX27, DENND1C, DKC1, DMGDH, DNAAF2, DNAJC2, DSG3, DSP, DUSP2, EBNA1BP2, EDNRA, EGR2, EIF3A, EIF3C, EIF3CL, EIF3J, EIF5B, EN2, ENKUR, ENOX1, EPHA8, ERICH1, ERVMER34-1, ESF1, F2RL3, FABP5, FABP6, FAM156A, FAM163A, FAM184B, FAM216A, FAM43A, FAM50A, FAT2, FBL, FBLN7, FERMT1, FKBP1B, FKBP5, FLT1, FSCN1, GABBR2, GABRA1, GADD45A, GAL, GAR1, GATA2, GDF10, GLB1L2, GNAO1, GNB3, GNL2, GOLGA8B, GP1BA, GPATCH4, GPR135, GPR35, GPR52, GPRASP1, GSC, GUCY1A1, GUCY1B1, HAND2, HAPLN3, HES1, HES2, HES4, HEY1, HEY2, HEYL, HIRIP3, HMGN5, HOXD13, HPDL, HPX, HSPB3, HTR6, ICAM3, ID3, IER5, IGF2, IGFL1, IK, IKZF3, IL12A, IL15RA, IL20RA, INCENP, INO80B, INSR, INTS13, IRF4, IRX4, ISM2, JAG1, JPH1, KATNAL2, KBTBD8, KCNE1, KCNF1, KCNG1, KCNJ11, KCNJ6, KCNJ9, KCNK5, KCNN3, KCNQ4, KCNS2, KCP, KIAA1549L, KIT, KNOP1, KRI1, KRT5, KRT6A, KRT6B, KRT6C, KRT75, KRTAP5-2, L3MBTL3, LAMA4, LAS1L, LENG1, LHFPL6, LHX6, LINGO3, LMO1, LONRF3, LOX, LRATD1, LRRC10B, LRRC4, LSM6, LUC7L3, LYAR, LYSMD2, MAK16, MAP3K4, MAP7D2, MARS2, MATK, MBLAC2, MDN1, MEGF11, METAP2, MEX3A, MFAP1, MINDY4, MLKL, MLNR, MMP7, MNS1, MPHOSPH10, MRPL32, MRPL36, MRPS18C, MT1X, MT2A, MTHFS, MTNR1A, MYC, MYCL, MYEOV, MYH3, MYO1G, NBPF10, NBPF11, NBPF14, NBPF20, NDUFAF2, NDUFAF8, NDUFS5, NDUFS6, NEFH, NEFM, NEK5, NIM1K, NKX2-4, NOAZFP, NOL8, NOLC1, NOM1, NOP14, NOP16, NOP56, NPAS1, NPBWR1, NR0B1, NR1D1, NRARP, NSRP1, NUCLEOLIN, NUDC, OAF, OLFM4, OPRD1, P2RX5, P2RY1, PAG1, PALMD, PBDC1, PCDH8, PCLO, PDCD2L, PDCL3, PDE10A, PDE3B, PDE4A, PDE6B, PDE7B, PDK4, PDZD2, PELP1, PES1, PET117, PFDN2, PFDN6, PHLDA2, PINX1, PLAT, PLCB2, PLCD4, PNN, POLR1G, POLR2F, POLR2I, POLR2J, POLR3G, POLR3GL, POLR3K, POU3F1, POU5F2, PPARGC1B, PPAT, PPP4R4, PRDM12, PRDM13, PRKG2, PRPF38B, PRRX1, PRTG, PSMG1, PSORS1C2, PUS7, RAB11FIP1, RAB5IF, RASL11B, RBM25, RCL1, RERG, REXO4, RGS16, RHOV, RIOK1, RNF152, RP1L1, RP9, RPL23A, RPL36AL, RPL41, RPRM, RPS15, RPS27, RRP1, RRP1B, RRS1, RSL1D1, RSPH1, RSRC2, RUNX2, RUNX3, SAC3D1, SACS, SAFB, SAFB2, SAPCD2, SART1, SAT1, SAXO5, SBSN, SCGB2A2, SEC14L5, SERBP1, SERPINB9, SETSIP, SF3A3, SHC4, SIRPA, SLC16A10, SLC16A9, SLC45A3, SLC6A15, SLC9B1, SLCO5A1, SLITRK1, SLITRK4, SMC1B, SMIM20, SMPX, SNAI2, SNAPC4, SNCAIP, SNRPD1, SNRPF, SOBP, SOX2, SOX21, SOX8, SPAG17, SPOUT1, SPPL3, SRSF4, SSTR2, SSUH2, ST3GAL6, ST8SIA4, STAC3, STEAP1B, SULF2, SURF2, SURF6, SYF2, SYT10, TAF15, TAF4B, TAL1, TAS2R20, TAS2R30, TBC1D30, TBC1D4, TCEAL4, TCEAL9, TCF15, TCHH, TEX101, TEX15, TFAP4, TFPT, TGFA, TGM5, TIMM21, TMA7, TMEM171, TMEM190, TNFRSF13C, TNNT2, TNNT3, TOMM5, TOMM7, TOP1MT, TPBGL, TRHDE, TRPC6, TSC22D1, TSHZ2, TTC4, TTYH2, TWIST2, TXLNG, UBXN1, UPF3B, USP26, UTP3, UTP6, VCAN, VCX, VCX3A, VCX3B, VSNL1, WDR3, WT1, XYLB, ZC3H8, ZCCHC18, ZIC2, ZIC5, ZMYND10, ZMYND19, ZNF296, ZNF469, ZNF667, ZNF697, ZNF703, ZNF750, ZNF835, ZNF84, ZNG1E, ZNHIT6, ZRSR2, ZSWIM9

Column: elife-58081-supp6.xlsx-Sheet1-HCC1599-gene_id
Genes (681): AARSD1, ABCE1, ACTBL2, ACTN2, ADAMTSL4, ADARB1, ADAT2, ADGRA2, ADISSP, ADM5, ADO, ADORA2B, AEN, AGMO, AGPAT5, AHCTF1, AIRIM, AKR7L, ALDH1A1, ALDH1B1, ALG3, ALOXE3, AMD1, AMOTL2, AMPD2, ANKRD1, ANKRD13B, ANKRD16, ANKRD33B, ANKS3, ANO7, ARC, ARHGAP22, ARHGAP28, ARK2C, ARL4C, ARMC3, ASB13, ASPHD2, ASPNAT, ATAD3B, ATP8B4, B3GALT5, B4GALT5, BEND3, BHLHE40, BRICD5, BRIX1, BTBD19, BYSL, C16orf46, C1orf167, C3orf80, C5orf46, CAPN15, CARNMT1, CASTOR1, CBARP, CCDC110, CCDC34, CCDC78, CCDC86, CCL2, CCL22, CCN1, CCN2, CCND1, CCND2, CCNE1, CD2BP2, CD320, CDC25A, CDC25B, CDC42EP2, CDCA7, CDH15, CDK5R1, CDK6, CDR2, CDX2, CEBPB, CELF4, CENPM, CENPV, CERS1, CFAP157, CGREF1, CHAC2, CHCHD4, CHRDL1, CHST15, CHST7, CHSY1, CHSY3, CIART, CNNM1, CNST, CNTNAP2, COA7, COLGALT2, CORO1A, CRABP2, CRHR1, CTHRC1, CTPS1, CTSC, CTU1, CTU2, CX3CL1, CXCL12, CXCL17, CXCL2, CXCL3, CXCL5, CXCL8, CYP1B1, CYP26B1, DBF4, DCAF4, DCHS1, DCTPP1, DDN, DDX21, DDX31, DEPDC7, DESI1, DGAT2, DGKD, DGKE, DHODH, DHRS13, DHX33, DHX37, DIMT1, DKC1, DNAJC6, DNLZ, DPH2, DUSP5, DUSP7, DUSP9, E2F2, E2F4, E2F5, EBF2, EBF3, ECE2, EDN1, EEF2KMT, EFHD2, EIF2S1, EIF4A1, EN2, ENC1, ENTR1, EPHA10, EPHA2, ERVMER34-1, ESRP2, EXOSC2, EXOSC4, EXOSC5, F12, F3, F5, FABP5, FAM171B, FAM216A, FAM241A, FAM24B, FAM86B1, FAM89A, FARSA, FARSB, FAT2, FBLN5, FBXO31, FERMT1, FGF2, FGFBP1, FHL2, FILIP1, FJX1, FLVCR1, FNDC8, FOXC2, FOXF2, FOXO3B, FRMPD2, FXN, FZD4, FZD5, FZD9, GABRA5, GAL, GALNTL6, GAPDHS, GARNL3, GAS1, GATA2, GBX2, GCSH, GEMIN4, GEMIN5, GFOD1, GGT5, GLI2, GNPNAT1, GPD1L, GPR135, GPR27, GPR63, GRB14, GRIN3B, GRPEL1, GTPBP4, GUCY1A1, GUCY1B1, HAGHL, HAPLN3, HBQ1, HEATR1, HES4, HGH1, HK2, HMGA2, HOXD13, HPDL, HS3ST3A1, HSPB3, HSPB8, HTR6, HYAL4, ID1, ID3, IER3, IFFO2, IFNGR1, IGFBP2, IGFBP3, IGFN1, IGSF5, IKZF3, IL12A, IL12RB2, IL15RA, IL17D, IL1RAP, IL20RA, IL22RA2, IMP4, INAFM2, INHBB, IPO4, ISG20, ISM2, ITGB6, IVNS1ABP, JMJD4, JPH1, JPH2, JUNB, KAZN, KBTBD11, KBTBD6, KBTBD8, KCNA3, KCNG3, KCNH4, KCNJ2, KCNK10, KCNMA1, KCNQ4, KCTD12, KCTD8, KIF17, KIFC3, KIRREL1, KLF16, KLHL31, KLHL8, KLRG2, KRT4, KRT5, L3HYPDH, LAD1, LAMA4, LAMC3, LARGE2, LARP4, LBH, LBR, LEF1, LETM1, LHX5, LHX6, LIF, LMNB2, LPL, LRFN1, LRRC10B, LTO1, LTV1, LYAR, LYSMD2, MAFK, MAK, MAK16, MANEAL, MAP2K3, MAP3K21, MAP6D1, MARS2, MAT2A, MATK, MB21D2, MBLAC2, MCAT, MCIDAS, MCL1, MECR, METTL1, METTL8, MFSD2A, MGAT4A, MIMS1, MKX, MMACHC, MOGAT2, MPP3, MPV17L2, MRPL17, MRPS12, MRTO4, MSTO1, MSX1, MTCL1, MTFP1, MTFR1, MTHFD2, MYBBP1A, MYBL1, MYC, MYEOV, NAA10, NAA15, NAA25, NAF1, NAT10, NCDN, NCR3LG1, NDUFAF4, NEDD9, NEK10, NETO2, NFE2L3, NHS, NIFK, NIP7, NKD2, NKRF, NKX2-3, NLE1, NME1, NOC3L, NOCT, NOL6, NOLC1, NOM1, NOP16, NOP2, NOP56, NOPCHAP1, NOTCH3, NPIPB11, NPR3, NR1D1, NR2C2AP, NR2F1, NRARP, NRP1, NRXN2, NT5DC3, NUDCD1, NUFIP1, NUP35, NXT1, ODC1, OGFOD1, OLFM4, OLIG2, ONECUT2, OSR2, P2RX5, P2RY11, P2RY2, P2RY6, PA2G4, PAG1, PAICS, PAK1IP1, PALD1, PAM16, PAPPA, PAX1, PCSK6, PDCD11, PDCD2L, PDE10A, PDE4A, PDF, PDGFB, PDP2, PDSS1, PDXP, PDZD2, PDZRN3, PEG3, PEX5, PGAM5, PGP, PHLDA2, PINX1, PLAT, PLCB2, PLCG2, PLEKHF1, PLEKHN1, PLK2, PLK3, PMAIP1, PMM2, PNO1, PNP, PNPT1, PODXL, POLR1A, POLR1B, POLR1C, POLR1E, POLR1F, POLR1G, POLR2D, POLR3D, POLR3E, POLR3G, POLR3K, PPAN, PPARGC1B, PPAT, PPIF, PPM1J, PPRC1, PRDM12, PRDM13, PRDM6, PRMT3, PRR5, PRR7, PRRX1, PRSS23, PRSS53, PRTG, PTGER3, PTRH2, PTX3, PUM3, PUS1, PUS7, PVR, PWP2, PYCR1, PYCR2, PYCR3, PYGO1, QSOX2, RAB11FIP1, RAB20, RABEPK, RASL11B, RASSF4, RBM44, RCL1, RCN3, RERG, RGR, RGS16, RGS20, RHOV, RIN1, RIOK1, RIPK2, RIPK4, RLIG1, RNF157, RPF2, RPIA, RPP40, RRP1, RRP12, RRP15, RRP1B, RRP9, RRS1, RSKR, RUNX2, RUNX3, S100A3, SAMD10, SAPCD2, SCD5, SCLY, SCML1, SCML2, SEH1L, SELENOI, SEMA3A, SEMA3E, SEMA7A, SERPINA3, SH2D5, SH3GL3, SHB, SIK1, SLC10A4, SLC16A1, SLC16A10, SLC16A6, SLC16A9, SLC19A1, SLC20A1, SLC25A15, SLC25A19, SLC25A22, SLC25A32, SLC25A33, SLC27A2, SLC35F2, SLC39A14, SLC39A4, SLC46A1, SLC4A7, SLC5A6, SLC6A11, SLC6A15, SLC6A2, SLC7A1, SLC7A6, SLC8A1, SLC9B2, SLCO4A1, SMIM13, SMKR1, SNAI1, SNAI2, SOCS3, SOWAHC, SOX21, SOX7, SOX8, SPIN4, SPRY2, SPRY4, SRM, STARD4, STC2, STON2, SULF2, SUV39H2, SV2B, SV2C, TAF4B, TASOR2, TBC1D30, TBX15, TC2N, TEAD4, TEKT3, TENT4A, TERT, TEX15, TFAP2E, TFAP4, TFB2M, TGFA, TGFB2, TGFBI, TGIF2, TGM5, THBS1, TIMCC, TIMM8A, TLCD1, TLCD3A, TMEM171, TMEM177, TMEM201, TMEM52, TMEM63C, TMEM97, TNFRSF10A, TNFRSF10B, TNFRSF10D, TNFRSF13C, TNFRSF21, TOMM40, TRAF3, TRIM16, TRIM35, TRIP13, TRMT6, TRMT61A, TRNP1, TSEN2, TSLIG3A, TSR1, TUBA8, TWNK, TXLNG, UBIAD1, UCK2, UCN, UFSP1, UGCG, URB1, URB2, USP2, USP31, USP36, UTP15, UTP20, UTP4, VGF, VSNL1, WDR12, WDR3, WDR36, WDR4, WDR43, WDR5, WDR74, WNT10B, WSCD2, WT1, XK, XPO5, YDJC, YRDC, YWHAG, ZBTB11, ZC3HAV1L, ZHX2, ZHX3, ZIM2, ZMYND19, ZNF22, ZNF239, ZNF26, ZNF280C, ZNF284, ZNF354A, ZNF385D, ZNF442, ZNF469, ZNF473, ZNF485, ZNF566, ZNF57, ZNF583, ZNF593, ZNF593OS, ZNF598, ZNF667, ZNF696, ZNF703, ZNF77, ZNF771, ZNF850, ZNHIT6, ZNRD2, ZNRF3

Column: elife-58081-supp6.xlsx-Sheet1-HCC1599-gene_symbol
Genes (686): AARSD1, ABCE1, ACTBL2, ACTN2, ADAMTSL4, ADARB1, ADAT2, ADGRA2, ADISSP, ADM5, ADO, ADORA2B, AEN, AGMO, AGPAT5, AHCTF1, AIRIM, AKR7L, ALDH1A1, ALDH1B1, ALG3, ALOXE3, AMD1, AMOTL2, AMPD2, ANKRD1, ANKRD13B, ANKRD16, ANKRD33B, ANKS3, ANO7, ARC, ARHGAP22, ARHGAP28, ARK2C, ARL4C, ARMC3, ASB13, ASPHD2, ASPNAT, ATAD3B, ATP8B4, B3GALT5, B4GALT5, BEND3, BHLHE40, BRICD5, BRIX1, BTBD19, BYSL, C16orf46, C1orf167, C3orf80, C5orf46, CAPN15, CARNMT1, CASTOR1, CBARP, CCDC110, CCDC34, CCDC78, CCDC86, CCL2, CCL22, CCN1, CCN2, CCND1, CCND2, CCNE1, CD2BP2, CD320, CDC25A, CDC25B, CDC42EP2, CDCA7, CDH15, CDK5R1, CDK6, CDR2, CDX2, CEBPB, CELF4, CENPM, CENPV, CERS1, CFAP157, CGREF1, CHAC2, CHCHD4, CHRDL1, CHST15, CHST7, CHSY1, CHSY3, CIART, CNNM1, CNST, CNTNAP2, COA7, COLGALT2, CORO1A, CRABP2, CRHR1, CTHRC1, CTPS1, CTSC, CTU1, CTU2, CX3CL1, CXCL12, CXCL17, CXCL2, CXCL3, CXCL5, CXCL8, CYP1B1, CYP26B1, DBF4, DCAF4, DCHS1, DCTPP1, DDN, DDX21, DDX31, DEPDC7, DESI1, DGAT2, DGKD, DGKE, DHODH, DHRS13, DHX33, DHX37, DIMT1, DKC1, DNAJC6, DNLZ, DPH2, DUSP5, DUSP7, DUSP9, E2F2, E2F4, E2F5, EBF2, EBF3, ECE2, EDN1, EEF2KMT, EFHD2, EIF2S1, EIF4A1, EN2, ENC1, ENO1, ENTR1, EPHA10, EPHA2, EPOP, ERVMER34-1, ESRP2, EXOSC2, EXOSC4, EXOSC5, F12, F3, F5, FABP5, FAM171B, FAM216A, FAM241A, FAM24B, FAM86B1, FAM89A, FARSA, FARSB, FAT2, FBLN5, FBXO31, FERMT1, FGF2, FGFBP1, FHL2, FILIP1, FJX1, FLVCR1, FNDC8, FOXC2, FOXF2, FOXO3B, FRMPD2, FXN, FZD4, FZD5, FZD9, GABRA5, GAL, GALNTL6, GAPDHS, GARNL3, GAS1, GATA2, GBX2, GCSH, GEMIN4, GEMIN5, GFOD1, GGT5, GLI2, GNPNAT1, GPD1L, GPR135, GPR27, GPR63, GRB14, GRIN3B, GRPEL1, GTPBP4, GUCY1A1, GUCY1B1, HAGHL, HAPLN3, HBQ1, HEATR1, HES4, HGH1, HK2, HMGA2, HOXD13, HPDL, HS3ST3A1, HSPB3, HSPB8, HTR6, HYAL4, ID1, ID3, IER3, IFFO2, IFNGR1, IGFBP2, IGFBP3, IGFN1, IGSF5, IKZF3, IL12A, IL12RB2, IL15RA, IL17D, IL1RAP, IL20RA, IL22RA2, IMP4, INAFM2, INHBB, IPO4, ISG20, ISM2, ITGB6, IVNS1ABP, JMJD4, JPH1, JPH2, JUNB, KAZN, KBTBD11, KBTBD6, KBTBD8, KCNA3, KCNG3, KCNH4, KCNJ2, KCNK10, KCNMA1, KCNQ4, KCTD12, KCTD8, KIF17, KIFC3, KIRREL1, KLF14, KLF16, KLHL31, KLHL8, KLRG2, KMT2B, KRT4, KRT5, L3HYPDH, LAD1, LAMA4, LAMC3, LARGE2, LARP4, LBH, LBR, LEF1, LETM1, LHX5, LHX6, LIF, LMNB2, LPL, LRFN1, LRRC10B, LTO1, LTV1, LYAR, LYSMD2, MAFK, MAK, MAK16, MANEAL, MAP2K3, MAP6D1, MARS2, MAT2A, MATK, MB21D2, MBLAC2, MCAT, MCIDAS, MCL1, MECR, METTL1, METTL8, MFSD2A, MGAT4A, MIMS1, MKX, MMACHC, MOGAT2, MPP3, MPV17L2, MRPL17, MRPS12, MRTO4, MSTO1, MSX1, MTCL1, MTFP1, MTFR1, MTHFD2, MYBBP1A, MYBL1, MYC, MYEOV, NAA10, NAA15, NAA25, NAF1, NAT10, NCDN, NCR3LG1, NDUFAF4, NEDD9, NEK10, NETO2, NFE2L3, NHS, NIFK, NIP7, NKD2, NKRF, NKX2-3, NLE1, NME1, NOC3L, NOCT, NOL6, NOLC1, NOM1, NOP16, NOP2, NOP56, NOPCHAP1, NOTCH3, NPBWR1, NPIPB11, NPR3, NR1D1, NR2C2AP, NR2F1, NRARP, NRP1, NRXN2, NT5DC3, NUDCD1, NUFIP1, NUP35, NXT1, ODC1, OGFOD1, OLFM4, OLIG2, ONECUT2, ORAI1, OSR2, P2RX5, P2RY11, P2RY2, P2RY6, PA2G4, PAG1, PAICS, PAK1IP1, PALD1, PAM16, PAPPA, PAX1, PCSK6, PDCD11, PDCD2L, PDE10A, PDE4A, PDF, PDGFB, PDP2, PDSS1, PDXP, PDZD2, PDZRN3, PEG3, PEX5, PGAM5, PGP, PHLDA2, PIGW, PINX1, PLAT, PLCB2, PLCG2, PLEKHF1, PLEKHN1, PLK2, PLK3, PMAIP1, PMM2, PNO1, PNP, PNPT1, PODXL, POLR1A, POLR1B, POLR1C, POLR1E, POLR1F, POLR1G, POLR2D, POLR3D, POLR3E, POLR3G, POLR3K, PPAN, PPARGC1B, PPAT, PPIF, PPM1J, PPRC1, PRDM12, PRDM13, PRDM6, PRMT3, PRR5, PRR7, PRRX1, PRSS23, PRSS53, PRTG, PTGER3, PTRH2, PTX3, PUM3, PUS1, PUS7, PVR, PWP2, PYCR1, PYCR2, PYCR3, PYGO1, QSOX2, RAB11FIP1, RAB20, RABEPK, RASL11B, RASSF4, RBM44, RCL1, RCN3, RERG, RGR, RGS16, RGS20, RHOV, RIN1, RIOK1, RIPK2, RIPK4, RLIG1, RNF157, RPF2, RPIA, RPP40, RRP1, RRP12, RRP15, RRP1B, RRP9, RRS1, RUNX2, RUNX3, S100A3, SAMD10, SAPCD2, SCD5, SCLY, SCML1, SCML2, SCO2, SEH1L, SELENOI, SEMA3A, SEMA3E, SEMA7A, SERPINA3, SH2D5, SH3GL3, SHB, SIK1, SLC10A4, SLC16A1, SLC16A10, SLC16A6, SLC16A9, SLC19A1, SLC20A1, SLC25A15, SLC25A19, SLC25A22, SLC25A32, SLC25A33, SLC27A2, SLC35F2, SLC39A14, SLC39A4, SLC46A1, SLC4A7, SLC5A6, SLC6A11, SLC6A15, SLC6A2, SLC7A1, SLC7A6, SLC8A1, SLC9B2, SLCO4A1, SMIM13, SMKR1, SNAI1, SNAI2, SOCS3, SOWAHC, SOX21, SOX7, SOX8, SPIN4, SPRY2, SPRY4, SRM, STARD4, STC2, STON2, SULF2, SUV39H2, SV2B, SV2C, TAF4B, TASOR2, TBC1D30, TBX15, TC2N, TEAD4, TEKT3, TENT4A, TERT, TEX15, TFAP2E, TFAP4, TFB2M, TGFA, TGFB2, TGFBI, TGIF2, TGM5, THBS1, TIMCC, TIMM8A, TLCD1, TLCD3A, TMEM171, TMEM177, TMEM201, TMEM52, TMEM63C, TMEM97, TNFRSF10A, TNFRSF10B, TNFRSF10D, TNFRSF13C, TNFRSF21, TOMM40, TRAF3, TRIM16, TRIM35, TRIP13, TRMT6, TRMT61A, TRNP1, TSEN2, TSLIG3A, TSR1, TUBA8, TXLNG, UBIAD1, UCK2, UCN, UFSP1, UGCG, URB1, URB2, USP2, USP31, USP36, UTP15, UTP20, UTP4, VGF, VSNL1, WDR12, WDR3, WDR36, WDR4, WDR43, WDR5, WDR74, WNT10B, WSCD2, WT1, XK, XPO5, YDJC, YRDC, YWHAG, ZBTB11, ZC3HAV1L, ZHX2, ZHX3, ZIM2, ZMYND19, ZNF22, ZNF239, ZNF26, ZNF280C, ZNF284, ZNF354A, ZNF385D, ZNF442, ZNF469, ZNF473, ZNF485, ZNF488, ZNF566, ZNF57, ZNF583, ZNF593, ZNF598, ZNF667, ZNF696, ZNF703, ZNF77, ZNF771, ZNF850, ZNHIT6, ZNRD2, ZNRF3

Column: elife-58081-supp6.xlsx-Sheet1-REC1-gene_id
Genes (104): ABHD6, ADGRE2, ADTRP, AEN, AQP3, ARHGAP8, ARHGEF4, ASCL1, BACE2, BCL6B, CAMKK1, CD28, CD300A, CDK5R1, CEP170B, CLEC4A, CNKSR3, CNR2, CR1, CR2, CSF1, DEGS2, DNASE1L3, DNASE2, ELFN1, ENOX2, FCRL3, FCRL4, FJX1, FOXA2, FYN, GALNT10, GAS1, GCNT1, GFOD1, HES1, HES4, HEY1, HEY2, HK2, HS3ST3B1, HSPA12B, ID1, IFNGR1, IL4I1, IL6R, IL7R, INPP4A, INPP4B, JPH1, KAZN, KCNH4, KCNJ16, KIAA1614, LAMP3, LDB3, LONRF2, LRP4, LYAR, MYC, MYO1E, NEDD9, NME2, NOP16, NOTCH3, NR1D1, NRARP, P2RY2, PCBP3, PHOSPHO1, PLAC8, PLK2, PPRC1, PRR5, PTP4A3, RHOBTB1, RHOV, RUNX3, SEMA7A, SERPINA9, SERPIND1, SEZ6L2, SFTPB, SH2B2, SLC19A1, SLC29A1, SNAI1, SUSD3, TMEM200A, TNF, TNFRSF21, TREML2, TSPAN11, TSPAN15, TWNK, UBASH3B, UCK2, UST, WHRN, WNK2, ZBTB42, ZDHHC14, ZMIZ1, ZNF485

Column: elife-58081-supp6.xlsx-Sheet1-REC1-gene_symbol
Genes (103): ABHD6, ADGRE2, ADTRP, AEN, AQP3, ARHGAP8, ARHGEF4, ASCL1, BACE2, BCL6B, CAMKK1, CD28, CD300A, CDK5R1, CEP170B, CLEC4A, CNKSR3, CNR2, CR1, CR2, CSF1, DEGS2, DNASE1L3, DNASE2, ELFN1, ENOX2, FCRL3, FCRL4, FJX1, FOXA2, FYN, GALNT10, GAS1, GCNT1, GFOD1, HES1, HES4, HEY1, HEY2, HK2, HS3ST3B1, HSPA12B, ID1, IFNGR1, IL4I1, IL6R, IL7R, INPP4A, INPP4B, JPH1, KAZN, KCNH4, KCNJ16, KIAA1614, LAMP3, LDB3, LONRF2, LRP4, LYAR, MYC, MYO1E, NEDD9, NME1-NME2, NOP16, NOTCH3, NR1D1, NRARP, P2RY2, PCBP3, PHOSPHO1, PLAC8, PLK2, PPRC1, PRR5, PTP4A3, RHOBTB1, RHOV, RUNX3, SEMA7A, SERPINA9, SERPIND1, SEZ6L2, SFTPB, SH2B2, SLC19A1, SLC29A1, SNAI1, SUSD3, TMEM200A, TNF, TNFRSF21, TREML2, TSPAN11, TSPAN15, UBASH3B, UCK2, UST, WHRN, WNK2, ZBTB42, ZDHHC14, ZMIZ1, ZNF485

Column: elife-58081-supp6.xlsx-Sheet1-DND41-gene_symbol
Genes (63): ACRBP, ALKBH2, BHLHE23, CCDC86, CD244, CD300A, CD55, CHST1, COX7C, CR2, CXCR5, CYSLTR2, DCAF4, DMGDH, DTX1, FRMD4A, GAS2, GCNA, GIMAP1, GIMAP5, GIMAP7, GIMAP8, GPATCH4, H2AC7, HK2, HPDL, HSF2BP, ID1, ISM1, KCNE1, LIMS2, LRP2BP, LZTFL1, METTL1, MRPL46, MYC, MYO7B, NDUFS5, NOP14, NOP16, NOTCH3, PDGFRB, PINX1, PLD6, PLEKHF1, POLR1G, POLR2I, PPP1R14B, PRR5, PSMG4, RAB5IF, RPL27A, RPL36A, RPS10, RPS27, RRS1, SH3TC1, SLC6A20, SRM, SRRM5, TAMALIN, TBX21, TOMM7

Column: elife-58081-supp6.xlsx-Sheet1-IC8-MB157_Overlap
Genes (32): ADAMTS14, ADGRF4, ANKRD33B, BNC1, FAT2, FLT1, GADD45A, HES1, HES2, HES4, HEY2, ID3, IGFL1, IL12A, KCP, KRT6B, KRT75, LRRC4, MYEOV, NRARP, OLFM4, PAG1, PLAT, RAB11FIP1, RGS16, RHOV, RNF152, TGM5, TMEM171, TNNT3, TSC22D1, ZNF750

Column: elife-58081-supp6.xlsx-Sheet1-IC8-MB157_Overlap_1
Genes (33): ADAMTS14, ADGRF4, ANKRD33B, BNC1, FAT2, FLT1, GADD45A, HES1, HES2, HES4, HEY2, ID3, IGFL1, IL12A, KCP, KRT6B, KRT75, LRRC4, MYEOV, NPBWR1, NRARP, OLFM4, PAG1, PLAT, RAB11FIP1, RGS16, RHOV, RNF152, TGM5, TMEM171, TNNT3, TSC22D1, ZNF750

Column: elife-58081-supp6.xlsx-Sheet1-IC8-HCC1599_Overlap
Genes (34): ACTBL2, ANKRD33B, CCL22, CCN1, CEBPB, CXCL2, CXCL8, DGAT2, FAT2, HES4, ID3, IER3, IL12A, KCNMA1, KLRG2, KRT4, LBH, LHX5, MYEOV, NOCT, NRARP, OLFM4, PAG1, PLAT, PLK2, PTX3, RAB11FIP1, RGS16, RHOV, RIPK4, SERPINA3, TGM5, TMEM171, WNT10B

Column: elife-58081-supp6.xlsx-Sheet1-IC8-HCC1599_Overlap_1
Genes (35): ACTBL2, ANKRD33B, CCL22, CCN1, CEBPB, CXCL2, CXCL8, DGAT2, FAT2, HES4, ID3, IER3, IL12A, KCNMA1, KLRG2, KRT4, LBH, LHX5, MYEOV, NOCT, NPBWR1, NRARP, OLFM4, PAG1, PLAT, PLK2, PTX3, RAB11FIP1, RGS16, RHOV, RIPK4, SERPINA3, TGM5, TMEM171, WNT10B

Column: elife-58081-supp6.xlsx-Sheet1-IC8-MB157-HCC1599_Overlap
Genes (16): ANKRD33B, FAT2, HES4, ID3, IL12A, MYEOV, NPBWR1, NRARP, OLFM4, PAG1, PLAT, RAB11FIP1, RGS16, RHOV, TGM5, TMEM171

Column: elife-58081-supp6.xlsx-Sheet1-IC8-REC1_Overlap
Genes (9): CSF1, DNASE1L3, HES1, HES4, HEY2, NRARP, PLK2, RHOV, TNF

Column: elife-58081-supp6.xlsx-Sheet1-IC8-REC1_Overlap_1
Genes (8): CSF1, DNASE1L3, HES1, HES4, HEY2, NRARP, PLK2, TNF

Column: elife-58081.nxml--Gene
Caption: that were confirmed by resequencing on a clinical-grade targeted exome NGS platform (summarized in **Tables 1**)  Sequence variants, IC8* and SCCT2** squamous cell carcinoma cell linesIC8 cellCASP8FBXW7KMT2DMGAMTORNOTCH1PAXIP1PMS1RIF1ROS1SDHASF3B1TERTTP53WHSC1WWTR1ZNF217SCCT2 CellALKASXL1BRD3BRD4CDH4CDKN2ACREBBPDDB1DICER1DOCK8EGFRERCC2ERCC5ETV4FANCFFANCLFAT1FHFLT4GALNT12GLI2HNF1AJAZF1LIG4MAP2K1MED12MYBNF1NF2NOTCH2NSD1PDGFRBPHOX2BPOLQPPARGPRKDCRAD51CRHEBRPTORRUNX1T1SLC34A2SMARCA4SMARCE1STAT3TDGUIMC1XPC
Genes (64): ALK, ASXL1, BRD3, BRD4, CASP8, CDH4, CDKN2A, CREBBP, DDB1, DICER1, DOCK8, EGFR, ERCC2, ERCC5, ETV4, FANCF, FANCL, FAT1, FBXW7, FH, FLT4, GALNT12, GLI2, HNF1A, JAZF1, KMT2D, LIG4, MAP2K1, MED12, MGA, MTOR, MYB, NF1, NF2, NOTCH1, NOTCH2, NSD1, NSD2, PAXIP1, PDGFRB, PHOX2B, PMS1, POLQ, PPARG, PRKDC, RAD51C, RHEB, RIF1, ROS1, RPTOR, RUNX1T1, SDHA, SF3B1, SLC34A2, SMARCA4, SMARCE1, STAT3, TDG, TERT, TP53, UIMC1, WWTR1, XPC, ZNF217

Column: elife-58081-supp9.xlsx-Sheet1-Gene_Symbol
Caption: gene and PP2A scaffolding and catalytic subunits as potential interactors (Figure 6A; summarized in **Supplementary file 9**)  IER5-interacting proteins identified by tandem affinity purification
Genes (53): ADH7, ALOX12B, CANX, CCT3, CFTR, COL17A1, COQ8A, CPA4, CRCT1, CRTAP, DMKN, ECM1, ERCC6, FAT2, FLG, FSD2, GAS1, GPNMB, GSDMA, GSTP1, IER5, IL36G, IMPA2, KLK5, LACRT, LCE1A, LCE1F, LCE2A, LCE2B, LCE2D, MAGEA8, MRPS12, MRPS26, MSN, NCCRP1, P4HB, PDIA3, PGK1, POF1B, PPP2CA, PPP2R1A, PPP2R2A, RPL29, RPS13, RPS27, S100A14, SEC61A1, SERPINB3, SPATA7, TF, TGM1, TGM5, WFDC12
